Paper: PMC12328796
Source: Rummagene, which extracts columns of genes from supplementary tables. Genes are given as human symbols even where the study used another organism, and not in the table's order.

Column: 41467_2025_Article_62431.nxml-Table_2-Gene
Genes (112): ACKR4, ADAMTS7, ADRB2, ANKRD33B, APLNR, APRT, BACE2, BDKRB2, CAMK1, CD34, CDA, CDKN1B, CEBPB, CLK4, COL15A1, COL18A1, COL4A1, COL4A2, COTL1, DBN1, DDHD2, DNAJB1, EEF1B2, ENPP4, EPAS1, EPB41, EVL, FKBP10, FXN, GALNT1, GATA2, GFOD1, GJA1, GPATCH4, GPIHBP1, HCLS1, HIF1A, HIPK2, HLA-E, HOXA5, IGFBP7, INHBB, JUN, KCNJ15, KLF2, KLF3, KLF4, LAMA4, LAMC1, LIMS2, LMNB1, MAP1B, MCC, MEOX1, METTL1, MRTO4, MTHFD1L, MYO1B, NCOA3, NKTR, NME1, NOP16, NPM3, NR5A2, NREP, NRGN, P2RY6, PAFAH1B3, PDLIM4, PLPP2, PPP1R14B, PPP1R15A, PRR5L, PTPRB, RAB13, RAI14, RHOD, RPL10A, RPL22L1, RPS18, RPS3, RPS6, RUNX1T1, SECISBP2L, SEMA6B, SH2B2, SHE, SKIL, SMAD3, SMAD7, SMOX, SNX18, SPRY1, SRM, ST6GALNAC3, STK4, SYNE1, SYNPO, TEK, THBS1, TLE4, TMEM50B, TMTC1, TRIB1, TSHZ2, TSPAN5, TYMS, UBTD1, UCK2, VWA1, ZMYND11, ZNF593
